Source: Rummagene, which extracts columns of genes from supplementary tables. Genes are given as human symbols even where the study used another organism, and not in the table's order.

Genes (6): ERBB2, TLR1, KDR, MET, FGFR2, CD274
Column: biomedicines-10-00543.nxml--Biomarker
Caption: fibroblast growth factor receptor 2 (FGFR2), Claudin 18.2 (CLDN18.2), and tumor-infiltrating lymphocytes (TIL)) biomarkers (**Table 2**)  Key biomarkers in gastric cancer with their clinicopathological relevance, alterations, diagnosis, and targeted agentsEstablished BiomarkersPD-L1HER2VEGFR2Emerging BiomarkersMETFGFR2CLDN18.2TIL

Paper: PMC8945014
